Paper: PMC11176917
Gene lists read by software from the paper's tables and supplementary files (Rummagene). Names were converted to human gene symbols, whatever the organism studied; row order is not kept.

Column: ccr-23-4005_supplementary_data_1_suppds1.pdf-4-HUGO_SYMBOL
Genes (30): ALK ARID1B ATR B2M BRAF DOT1L EGFR EIF4A2 EPHA5 FGFR1 FOXL2 KIT KMT2D KRAS LGR5 MAP3K13 MET NOTCH1 NOTCH3 NRAS PBRM1 PIK3C2G PTCH1 PTPN11 PTPRK PTPRS RHOA SMAD3 SMARCA4 TP63

Column: ccr-23-4005_supplementary_data_1_suppds1.pdf-5-CDKN2A
Genes (34): APC AR ARID1A ATR BRAF CARD11 CCND1 CDH1 CDK6 CDKN2B CIC COP1 EGFR ERCC2 EZH2 FAT1 FUBP1 GSK3B H1-2 H3C10 HRAS KRAS MTAP MYC NSD2 PTCH1 PTEN PTPRT SMAD3 SMAD4 SMARCA4 TP53 TSC2 ZNRF3

Column: ccr-23-4005_supplementary_data_1_suppds1.pdf-6-ELF3
Genes (36): ALK ARAF BRAF CDK6 CDK8 EGFR ERBB4 FANCA FAT1 FLT1 FLT3 IKZF1 KDM5C KMT5A KRAS LATS2 MDM2 MEF2B MET MGA MYC MYOD1 NRAS NTRK3 PDGFRA PHOX2B PIK3R2 PREX2 PTPRT REL RHOA RXRA SMARCB1 SOX17 TP53 XPO1

Column: ccr-23-4005_supplementary_data_1_suppds1.pdf-7-KRAS
Genes (25): APC BRAF BRCA1 BRCA2 CCNE1 DDR2 EGFR ERBB2 FGFR1 FGFR2 IDH2 KIT KRAS MAP2K1 MET NOTCH1 NRAS PDGFRA PIK3CA PTEN RET RHEB SMAD4 TP53 TYR

Column: ccr-23-4005_supplementary_data_1_suppds1.pdf-8-RAF1
Genes (27): AR ARID1A BRAF CHEK2 CSF1R CTNNB1 ERBB2 ERF KIT KRAS MET MYC NTHL1 NTRK1 NTRK3 PDGFRB PRKN PTPRT RB1 RHOA SHOC2 SMAD4 STAG2 TBX3 TP53 TSC1 ZFHX3

Column: ccr-23-4005_supplementary_data_1_suppds1.pdf-9-CDK6
Genes (22): ALK AR BRAF EGFR ESR1 FGFR3 GNAS ICOSLG KMT2B KRAS MAP2K1 MAX MET NCOA3 NOTCH4 NRAS PIK3C2G PREX2 PTEN RET SESN3 TP53

Column: ccr-23-4005_supplementary_data_1_suppds1.pdf-10-PTPRT
Genes (16): BRAF CDK6 EGFR ERBB2 ESR1 FGFR2 KRAS MAP2K1 MET NRAS PIK3CA RAF1 SMAD4 SMARCD1 TP53 U2AF1

Column: ccr-23-4005_supplementary_data_1_suppds1.pdf-11-KRAS
Genes (11): APC BRAF CDK12 EGFR ERBB2 GATA3 KRAS MET NRAS SMAD4 TP53

Column: ccr-23-4005_supplementary_data_1_suppds1.pdf-12-EGFR
Genes (28): ALK APC ARID1A ASXL1 ATM AURKA BCL2L1 BRCA2 DNMT3B EGFR FGFR3 GNAS IGF2 KRAS MSH6 NCOA3 NFE2L2 NOTCH1 NTRK1 PIK3CA PTEN PTPRT RAF1 RECQL4 SMAD3 SRC TOP1 TP53

Column: ccr-23-4005_supplementary_data_1_suppds1.pdf-13-SMAD4
Genes (14): AXIN1 BCL2 CDK12 MALT1 NKX3-1 NTHL1 PIK3C3 PMAIP1 SERPINB3 SERPINB4 SMAD2 SPOP TRAF7 TSC2

Column: ccr-23-4005_supplementary_data_1_suppds1.pdf-16-CCDC6
Genes (6): ACBD5 CNOT4 MKRN1 SLC12A9 STRN TRIM4

Column: ccr-23-4005_supplementary_data_1_suppds1.pdf-17-Unnamed_6
Genes (8): APC AR ARID1A EGFR FGFR2 KIT MET PTEN
